Paper: PMC5114696
Gene lists read by software from the paper's tables and supplementary files (Rummagene). Names were converted to human gene symbols, whatever the organism studied; row order is not kept.

Column: srep36857.nxml--Target_Gene
Caption: α (TNFα) and cathepsin-K) was normalised against house keeping gene GapDH. The primer sequences (**Table 1**)  PCR primer sequencesOSCAROPGRANKLIL-6TRAPTNFαCathepsin-KAlkaline phosphataseGapDHOPNOCN
Genes (7): TNFRSF11B SPP1 TNFSF11 OSCAR IL6 BGLAP TRAP
